Source: Rummagene, which extracts columns of genes from supplementary tables. Genes are given as human symbols even where the study used another organism, and not in the table's order.

Genes (6): BACE1, CDK2, MAPK8, MCL1, PTPN1, TYK2
Column: ci5c00033_si_001.pdf-2-Unnamed_0; ci5c00033_si_001.pdf-3-Unnamed_0; ci5c00033_si_001.pdf-4-Unnamed_0; ci5c00033_si_001.pdf-5-Unnamed_0

Paper: PMC12131219
